Gene lists read by software from the paper's tables and supplementary files (Rummagene). Names were converted to human gene symbols, whatever the organism studied; row order is not kept.

Genes (17): AGL, CD27, CFD, EPB41, F13A1, HPS4, IL2RA, NCF1, NOTCH2, NOTCH3, TCN2, TET2, TYK2, UNC13D, VPS13B, VWF, WIPF1
Column: sj-docx-1-cll-10.1177_09636897231221887.docx-0-Unnamed_0
Caption: sj-docx-1-cll-10.1177_09636897231221887 – Supplemental material for Relapsed/Refractory Peripheral T-Cell Lymphoma-Associated Hemophagocytic Lymphohistiocytosis With UNC13D and CD27 Germline Mutations  Click here for additional data file

Genes (10): AGL, CD27, CFD, F13A1, IL2RA, NOTCH2, NOTCH3, TYK2, UNC13D, VPS13B
Column: sj-docx-1-cll-10.1177_09636897231221887.docx-1-Gene

Paper: PMC10771736
